Paper: PMC10088783
Gene lists read by software from the paper's tables and supplementary files (Rummagene). Names were converted to human gene symbols, whatever the organism studied; row order is not kept.

Column: 530_2023_Article_1072.pdf-9-Indication
Genes (5): DIO3, UBA7, DIO2, MAB21L3, ACKR2
